Paper: PMC5404332
Gene lists read by software from the paper's tables and supplementary files (Rummagene). Names were converted to human gene symbols, whatever the organism studied; row order is not kept.

Column: 12931_2017_558_MOESM1_ESM.docx-0-Gene
Genes (9): BTN2A1 CFAP54 DAAM2 DEFB125 MAP1LC3B NDN SLC31A2 SYNGR3 TEDC2

Column: 12931_2017_558_MOESM1_ESM.docx-2-Gene
Genes (8): CACNB4 DAAM2 DEFB125 GHDC KLK8 NDN PGCKA1 SERTAD1
